Source: Rummagene, which extracts columns of genes from supplementary tables. Genes are given as human symbols even where the study used another organism, and not in the table's order.

Genes (633): SDHA, NSD2, MLH1, MED12, U2AF1, ARID2, FBXW7, MST1R, FANCE, FGF23, YES1, PLCG2, CDKN2A, PLXNA1, CHD2, NTHL1, PPP2R1A, DDR2, QKI, GATA4, STAT3, SBDS, POT1, MSH6, ATP1A1, TCF3, CTNNA1, XRCC4, NOTCH4, NF1, ADGRA2, RPA4, WT1, PMS1, GNAQ, FHIT, GBA1, LIG3, CHIC2, PAK1, ROS1, HFE, CHEK1, TNFSF11, KEAP1, RNF43, POLD1, IL7R, DNM2, AXL, EPHA5, MET, CD74, WDR48, CHEK2, PARD3B, TELO2, NEK11, SLC29A1, AKT3, HDAC2, RAD9B, BRD4, FAT1, ERCC4, LRP1, ABL1, CRLF2, KLHL6, CDKN1C, KRAS, CTNNB1, NEIL3, SOX10, CBFB, FGFR4, RGS7, EP300, BCR, HSD3B1, NOTCH1, MUTYH, MAPK1, PTPRD, MCL1, PAX5, XPO1, ARFRP1, MAP2K4, EGFR, CXCR4, ZNF217, POLG, ABRAXAS1, MEF2B, CRBN, TSC1, RAD18, BLM, FES, ROCK2, PDK1, FAAP100, DDX10, ZFHX3, GATA1, PIK3CA, ACVR1B, KIT, PRSS8, TET2, MYB, MPLKIP, BMX, KAT6A, DMC1, EZH2, CSNK1A1, XRCC5, FLT3, ZBTB16, BIRC3, BCL6, SMARCA2, RFC1, SMO, BRIP1, CYP17A1, IGF1R, FAT4, TNK2, TFE3, PRDM9, ZNF750, POLD3, PDPK1, MDC1, PIK3C2B, NKX2-1, BCL11A, DOT1L, CEBPA, STK11, COL7A1, TERT, CACNA1D, EPHA7, ARID1B, PTEN, RPA1, PDGFRB, DDX6, REV1, BCL2L1, RFC2, ZNF479, CIITA, NCOR1, FGF6, POLE3, PICALM, RHBDF2, LIFR, IDH1, FYN, PIK3CD, SMAD2, IDH2, GTF2H3, CSK, JAK3, AMER1, MGMT, PIK3CG, CYLD, ERG, ABL2, RICTOR, MECOM, VEGFA, TENT5C, ERCC2, RECQL, GLI1, TMPRSS2, RHEB, CUL3, PRKN, ALK, PIK3R2, POLM, TRAF7, DIS3, NONO, RASA1, PPP4R1, CRKL, TP63, KCNT2, WRN, MSH3, TSC2, ARID1A, TSHR, CCNE1, JAK1, CCDC6, MYCN, FANCL, SGK1, TGFBR1, PTPRT, EXO1, PER2, FAN1, SERPINB3, EBF1, ALKBH2, ERF, GNA13, NFE2L2, RAD51D, SYK, FLT4, LZTR1, CDKN1B, CDK8, AXIN2, PIK3R1, CDKN2B, TYK2, NTRK3, FGFR3, CASP8, BARD1, NF2, KCNJ5, RAD21, CUL4A, CLK2, CDH10, RAD54L, FOXP1, WIF1, AKT1, PDCD1LG2, PRKCI, DDX5, DIS3L2, CCNO, FAM47C, AFF3, ATR, DDX3X, SPEN, SMAD3, PRKCH, PDGFRA, ATP2B3, NTRK1, GRM3, EPCAM, THBS2, RIT1, FRS2, TOP2A, AKT2, PTPN11, SOX2, PTPN13, KDM6A, DOCK8, KMT2D, IRF4, HFM1, HOXB13, FUBP1, FANCB, PKD2, TOP1, MDM2, FUS, ARNT, TOP3B, TAF1, POLE, SRC, DNMT3A, CREBBP, GATA2, KNL1, XRCC2, MYD88, CCND2, FGF4, EXT1, EPHB1, PAK3, PRF1, NRG1, PER3, HGF, LIG1, RUNX1, SPTA1, ACVR2A, HOOK3, RUNX1T1, AXIN1, DUT, EXT2, CD274, EPS15, FGFR2, CDK2, FGF10, PLA2G1B, APTX, MAP4K5, SMAD4, FANCG, CRTC1, RBBP8, CREB3L2, ETV6, POLQ, PPP4R4, ADAM29, ESR1, TBL1XR1, AR, MYCL, ELF4, NBN, CUL5, CNOT3, PMS2, NOTCH2NLA, BCL10, CYSLTR2, CDH1, RAP1GDS1, GSK3B, TCF7L2, FGF3, TNFAIP3, CBL, AURKA, DICER1, SF3B1, ATM, PTK6, SFPQ, MPL, CIC, KDM5A, DDR1, ERBB3, FANCD2, CDC73, TNFRSF14, RAD23B, GPC3, FLT1, ERCC8, GLI2, PPM1D, SUFU, BAP1, PPP4R3A, BRCA2, KEL, GEN1, CDK12, TRIM37, FOXL2, MDM4, FANCI, PALB2, IRF2, NFKBIA, HNF1A, SPRED1, SMARCB1, ANK1, BLK, FGF14, EPHA3, PLXNB1, MLLT3, BCOR, SLIT2, BUB1B, IRS2, MAP2K1, EML4, MEN1, GALNT12, PARP1, ABI1, KDR, SRSF2, CUX1, RFC3, CARD11, JMJD1C, TMEM127, MGA, SIK1, EMSY, DDB2, HIF1A, HRAS, ELANE, TIMELESS, PCDH9, PTCH1, AURKB, SLC34A2, CBFA2T3, NTRK2, SLC25A13, POLL, TP53, PAX7, HNRNPA2B1, CLIP1, CYP2D6, FH, CHD1, ERCC3, EED, POLI, SMUG1, TET1, SOCS1, DAXX, FAM135B, PRSS1, HSP90AA1, USP1, NUP93, WEE2, RAD54B, TIE1, IL6ST, BCORL1, H3-3A, PTK2, ELK4, MAGI2, CAMTA1, RXRA, LRP1B, SETBP1, FGFR1, CD79B, CBLB, PRPF19, SUZ12, NCOR2, RAD54L2, CCND1, ERBB2, CHD4, MAP3K1, ASXL1, ABCB11, CYP2C19, ARAF, FANCC, SDC4, DPYD, RPS6KB1, SLC45A3, LIMK1, CDK4, GABRA6, SRMS, PRDM1, MSH2, MSH4, RPTOR, GATA6, IKBKE, NRG3, RAD50, PRKDC, NCOA3, ROCK1, TDP1, ERCC6, APC, IKZF1, PER1, UBE2T, ELOA, KMT2C, STAG2, XRCC1, CTNND2, MYC, ZNF703, FLCN, BTG1, MITF, RANBP2, NSD1, JUN, FGF19, DCLRE1C, BCL2L11, BRAF, CDK6, INHBA, TBX3, PHOX2B, DNTT, SMARCA4, CUL1, LCK, FANCF, LYN, FRK, BCL11B, CDKN1A, PPARG, BAZ1A, FAH, SH2B3, LATS1, RAD51, PRDM16, NPM1, TGFBR2, RECQL5, DDB1, XAB2, FANCA, STAT4, CSF1R, DROSHA, APLF, DCLRE1A, RAD51B, ZNRF3, RARA, RIF1, XRCC6, CHAF1A, IGF2, CTCF, INPP4B, UVSSA, RAD23A, NRAS, CCND3, JAK2, CSF3R, MTOR, KDM5C, TEK, ACKR3, PARP3, UBE2D2, PARP4, CDH11, GNAS, RRM2B, GATA3, PPP4R3B, APEX1, SOS1, REV3L, TPMT, KMT2A, ERBB4, RET, SLX4, EIF3E, RNF213, ERRFI1, DNMT1, CLTCL1, NUDT1, DKC1, SPOP, RBM10, ARHGAP26, POLN, SMARCA1, ARHGAP5, TOPBP1, ITGAV, ATRX, ERC1, EPHA2, HCK, POLR2E, ZBTB2, PHF14, PREX2, RCBTB2, HLTF, VHL, FANCM, GLI3, BRCA1, NOTCH3, RAF1, SOX9, BTK, PIK3CB, GFI1, RB1, EGF, UGT1A1, MRE11, CCNB1IP1, CCN6, SHPRH, PRDM15, PAX3, FAS, USP6, HIP1, ITK, PRKAR1A, PBRM1, NOTCH2, RAC1, GRIN2A, SETD2
Column: Table_2.xlsx-Sheet1-gene
Caption: Click here for additional data file

Genes (462): SGK1, TOP2A, RAD51D, ERCC2, BCR, POLD3, XRCC3, LYN, CRBN, PALB2, MET, CSNK1A1, XRCC1, KDM5A, KAT6A, NOTCH3, MPL, ARHGAP26, KEL, ZBTB16, PIK3C2B, DNTT, NUP93, PDGFRB, PDCD1LG2, ATRX, ZFHX3, POLQ, ZNF750, MECOM, MUTYH, RAD9B, RASA1, XRCC5, MGMT, MAP2K1, IGF1R, SPTA1, NCOR2, INPP4B, RPS6KB1, EPS15, TP53, CHEK2, PTCH1, CBL, PRDM15, PDGFRA, NEIL3, CYP2D6, MMS19, TPMT, TP63, ARFRP1, CSF3R, SLX4, FAM135B, UVSSA, RBM10, PER3, NKX2-1, RAF1, POLE3, TBX3, FAAP20, FGFR2, CDKN1B, PRKCI, CHD4, NRG1, FANCG, DOCK8, HSD3B1, CYP2C19, PPP2R1A, GLI3, UGT1A1, RHBDF2, FAT4, FGF6, ZNF703, BAP1, POLG, GRM3, PIK3CD, DOT1L, HNF1A, POLE, ALK, ITK, ELK4, PBRM1, PHOX2B, PRKN, ARNT, FBXW7, KMT2D, GFI1, CUL3, AFF3, TOPBP1, PRKDC, GATA2, PIK3R2, CHD1, PRKAR1A, GATA3, BCOR, DDR2, PTEN, PIK3CG, AR, SOX2, EXT2, SDHA, KNL1, GLI1, GATA6, CDK6, ACVR1B, NSD1, GABRA6, SIK1, ADGRA2, CHD2, FGFR3, APTX, NRG3, IRS2, NRAS, CCND1, GRIN2A, EML4, SMAD4, RIT1, RAD50, NTRK3, DNM2, CLK2, PRDM1, TET1, VHL, FGFR1, FGF14, MRE11, STAT4, CCND3, CDK8, SMARCA4, BLM, EPCAM, NEK11, WEE2, ELL, QKI, GATA4, PIK3R1, DIS3, CRTC1, ERBB4, JAK3, ARID2, FGF4, ABL2, IKZF1, IDH2, RNF213, FRS2, VEGFA, RPTOR, SPEN, SETD2, ARAF, TSC2, MYB, EP300, AKT1, TSC1, BCL11B, JAK1, AXL, CBLB, CYSLTR2, USP8, CUX1, NFKBIA, FANCM, RRM2B, ERBB3, ERF, PLCG2, NOTCH1, RAD23A, ZBTB2, PREX2, NUDT1, NF1, NBN, BRAF, MYC, ERCC6, ABL1, RAD51B, CHEK1, TET2, PHF14, FOXL2, DPYD, IL7R, KDM5C, ESR1, MAGI2, RXRA, XPA, CD74, CDC73, RNF43, ERCC1, EPHA5, CUL1, BTK, BCL6, FAAP100, MEN1, ADAM29, BRIP1, HIF1A, ARID1A, ZNRF3, AXIN2, SLIT2, RB1, AURKA, MYCN, IGF2, DDX6, TYK2, MITF, AURKB, PIK3CB, BCORL1, XAB2, USP6, TELO2, YES1, LRP1B, CYLD, RUNX1, TMEM127, FGFR4, PTK6, FANCA, PPM1D, BRCA1, DICER1, DIS3L2, EGF, MLH1, CD274, LRP1, MEF2B, RCBTB2, LIFR, HCK, CRKL, ROS1, ELF3, RAD18, MYD88, SLC34A2, ACVR2A, RICTOR, SRMS, PPP4R3B, CCNO, MSH3, PRSS8, CTNNB1, CREBBP, POLK, NOTCH4, EPHB1, EIF3E, SMARCB1, HNRNPA2B1, TNK2, FAT1, BAZ1A, RAD54L, STAT3, FANCE, CSK, SMO, LZTR1, SERPINB3, HDAC2, PRSS1, FANCB, COL7A1, XPC, AXIN1, PTPN11, NTRK2, DCLRE1C, ROCK2, ATR, SUFU, TOP1, POLI, PMS2, MDC1, CDK12, NOTCH2NLA, FANCC, MSH6, CARD11, FAS, POLN, CDKN2B, FUBP1, ERCC4, GSK3B, CDKN2A, MGA, MAP3K1, REV3L, AMER1, ATM, TMPRSS2, FGF3, IRF4, PDK1, PPP4R3A, SMARCA2, EGFR, KDM6A, BRCA2, POLD1, CCNE1, PARP4, EZH2, TGFBR2, KMT2A, ROCK1, FGF23, PIK3CA, RECQL, ZNF217, FOXP1, CDH11, ARID1B, SH2B3, HSP90AA1, APEX1, PRDM9, MDM2, MED12, JAK2, STAG2, SMUG1, KDR, FH, FLT3, NOTCH2, EPHA2, BCL2L11, TERT, SRC, LCK, NTRK1, KMT2C, ERG, AKT2, KEAP1, TAF1, EPHA3, CDK4, CSF1R, FLT1, CEBPA, RGS7, FGF10, KRAS, CD79B, LIMK1, OGG1, MAP4K5, HFM1, MSH2, PPP4R4, DDR1, ASXL1, RAD51, HGF, FLT4, RBBP8, FAM47C, RFC3, JUN, NF2, CASP8, TCF7L2, INHBA, TNFSF11, MCL1, GTF2H1, SOS1, GATA1, TEK, STK11, FANCD2, RFC1, MAP2K4, EPHA7, ELANE, PTPN13, THBS2, SOCS1, ERBB2, KIT, DNMT3A, RAP1GDS1, KLHL6, SETBP1, LIG4, FLCN, ERCC5, TSHR, CBFA2T3, KCNT2, CTNND2, MDM4, AKT3, MYCL, GLI2, CIITA, SPOP, NFE2L2, PDPK1, FGF19, BCL2L1, TRIM37, TGFBR1, MTOR, PTK2, NONO, EMSY, CIC, WT1, RANBP2, APC, RUNX1T1, RAC1, BARD1, CDH1, SYK, RET, ZNF479, SMAD2, PCDH9, SMAD3, REV1
Column: Table_1.xlsx-Table3_mut_frequency_v3-Supplementary_Table_1_summary_of_common_mutants_and_subtypes_in_NSCLC_patients_with_PALB2_mutations
Caption: LRP1B (30%) (Figure 2B). Detailed variation information can be found in the Supplementary Information (**Supplementary Table 1**)  Click here for additional data file

Paper: PMC8787147
